Paper: PMC10774788
Gene lists read by software from the paper's tables and supplementary files (Rummagene). Names were converted to human gene symbols, whatever the organism studied; row order is not kept.

Column: main.nxml--Gene
Caption: As shown in **Table 4**  Gene-Level Associations With Anthracycline-Induced Cardiomyopathy Across the Replication SetsTNIKNOBOXLRRK2P2RX7MEFVFBN3
Genes (6): FBN3 LRRK2 MEFV NOBOX P2RX7 TNIK
